Gene lists read by software from the paper's tables and supplementary files (Rummagene). Names were converted to human gene symbols, whatever the organism studied; row order is not kept.

Genes (61): FBXW5, FBXO7, FBXO30, FBXO25, FBXO2, FBXL17, FBXL7, FBXL19, FBXO42, FBXL8, FBXL16, FBXW4, FBXL2, FBXO24, FBXL3, FBXO46, FBXO40, FBXO27, FBXO34, FBXO3, FBXO32, FBXL20, FBH1, FBXO38, FBXL13, FBXO21, FBXL22, FBXL12, FBXW7, FBXO15, FBXO16, FBXO31, FBXL5, FBXW9, FBXO41, FBXW8, FBXO11, FBXO8, FBXO17, FBXO22, FBXL14, FBXL18, FBXO6, FBXO5, FBXL15, FBXL6, FBXO39, FBXO43, FBXO44, FBXW2, FBXO10, FBXW10, FBXO36, FBXW12, FBXO9, FBXO4, FBXO28, FBXL4, FBXO45, FBXO33, FBXW11
Column: mmc1.docx-0-Gene_Symbol

Genes (11): CCNF, FBXO2, FBXO17, FBXO41, FBXO39, FBXL8, FBXL6, FBXO6, FBXL16, LMO7, FBXO43
Column: mmc1.docx-4-Gene

Genes (8): FBXO39, FBXL16, CCNF, LMO7, FBXL6, FBXO43, FBXO6, FBXO41
Column: mmc1.docx-5-id

Paper: PMC9526225
